Paper: PMC13808985
Gene lists read by software from the paper's tables and supplementary files (Rummagene). Names were converted to human gene symbols, whatever the organism studied; row order is not kept.

Column: Table1.docx-0-Symbol
Genes (17): MYF5 RPL41 RPL37A MLF2 GAPDH HMBS H3-3A ACTB PAX7 MYOG RPL32 MYMK RPS15 MYF6 RHOA MYOD1 MYMX
